Paper: PMC2736984 (part 1 of 2)
Source: Rummagene, which extracts columns of genes from supplementary tables. Genes are given as human symbols even where the study used another organism, and not in the table's order.

Column: 1755-8794-2-55.nxml--Unnamed_0
Caption: microarray data. In addition, clorgyline induces secretory epithelial cell-specific cell surface antigens including CD6, CD**2**  Expression change of cell type specific cell surface antigens in response to clorglyineCell surface antigenCD6CD79BCD24CD44CD49BCD49C
Genes (6): CD79B, CD24, ITGA3, CD44, CD6, ITGA2

Column: 1755-8794-2-55-S4.doc-0-Symbol
Caption: cells were downregulated in at least one of the oncogenic pathways (Additional data file **4**)  Additional file 4Eighty-three genes upregulated by clorgyline identified by SAM that are downregulated by oncogenic pathways. This Word file lists the gene symbols of 83 SAM genes upregulated by clorgyline and downregulated by oncogenic pathways. The oncogenic genes used for comparison were compiled by Creighton [19]. It can be viewed at  Click here for file
Genes (83): ABCA5, RAD50, CLIP1, NPAT, CHM, ECHDC1, REV3L, KLHDC1, DST, TMED5, VPS13A, BAZ2B, CEP70, AZI2, DYNC2H1, THAP2, AKAP11, MIA2, PCM1, ZNF280D, SEMA3C, NRIP1, PTPN22, UBE2W, SMCHD1, SENP6, PHIP, SCAF11, MANEA, PCMTD1, FAS, APC, ZNF605, SENP7, PHF3, ZFY, PIK3C2A, TMF1, ATRX, ZNF638, ZNF644, AKAP9, IFT80, ZNF138, ARAP2, CHD9, CPD, TRIP11, GCC2, ZNF567, POLK, ZBTB10, MBNL2, SLITRK6, ZNF141, TUT7, LARP1B, MOSPD2, UBLCP1, DYNC2LI1, ZBTB1, STAG2, GOLGA4, ANKRD12, SELENOP, ZNF449, RAD54B, KTN1, DNAJC10, ARID4A, ODF2L, RB1CC1, ZNF292, BDP1, COBLL1, PHF14, NIPBL, SLK, GOLGB1, GK, ACAP2, VPS13C, SAMD9

Column: 1755-8794-2-55-S2.xls-Sheet1-Gene_symnbol
Caption: of 5% (Figure 1A). A complete list of the gene names (Additional data file **2**)  Additional file 2156 genes upregulated by clorgyline identified by SAM. This Excel file lists the gene names, gene symbols, and fold changes for the 156 genes upregulated by clorgyline identified by SAM analysis. It can be viewed at  Click here for file
Genes (153): CPD, TMEM106B, CACNB2, AKAP9, MIA2, SCAF11, LRAT, CNTN3, RGPD5, SLITRK6, PCM1, TRIP11, ZNF493, PREX2, IBTK, DYNC2LI1, SLC4A5, CHIC1, SEMA3C, BAZ2B, SENP6, ABCA5, ZNF721, WDR17, TUT7, B3GNT5, MOSPD2, COBLL1, FZD3, VCPIP1, MANEA, PDIK1L, ZNF280C, ZNF605, TCEAL7, ARAP2, MON2, CEP70, NIPBL, CHD9, UPF3B, GCC2, KLHL2, HINT3, TMED5, ZNF292, NRIP1, TAS2R45, SENP7, TBC1D15, UBE2W, TMF1, ZNF644, NDFIP2, DKKL1, ANKRD12, ESCO1, NUDCD1, AZI2, RAPGEF4, ZNF280D, STXBP4, ODF2L, STAG2, NT5DC1, ECHDC1, ZBTB1, RAD54B, CEP135, PRODH2, CENPC, SMCHD1, APC, NFE2L2, DYNC2H1, MPP7, ACADSB, DMXL1, PHIP, CEP290, ZNF449, MIPOL1, MBNL2, ATG4C, CLIP1, ZNF480, NPAT, REV3L, ZNF638, PTPN22, ZBTB10, IFT80, GABPA, KLHDC1, FAS, CHM, CPNE9, NSUN3, HBD, CLGN, RAD50, SLCO1B1, CCDC112, GK, SLK, RB1CC1, RGS5, PIK3C2A, AKAP11, NSRP1, LARP1B, LIG4, SELENOP, CBLN2, CDH23, GOLGB1, POLK, MAGEA3, DNAJC10, DST, LTB, RICTOR, ZFYVE16, MAP9, THAP2, KTN1, PCMTD1, TEX9, CEP350, SAMD9, TBC1D8B, STEAP2, PHF3, ACAP2, ZNF141, ZNF138, ATRX, BDP1, BOD1L1, GNPDA2, SHOC2, VPS13A, GOLGA4, CFH, ARID4A, ZFY, VPS13C, UBLCP1, MOB1B, ZNF567, VPS37A, PHF14, BRWD1

Column: 1755-8794-2-55-S3.xls-24_hr_down-Gene_symbol
Caption: across the entire time course of 96 hr, we performed SAM using data from **3**  Additional file 3Genes up- or down-regulated by clorgyline by at least 2-fold. This Excel file lists the gene names, gene symbols, and fold changes for all genes up- or down-regulated by clorgyline at 6, 24, or 96 hr. The name of each Excel sheet indicates whether the genes are up or down regulated and at what time point. It can be viewed at  Click here for file
Genes (2009): HIPK3, TEAD2, TSSK2, TSPAN5, FGF11, DCTN1, AFF2, GMPPB, PKP4, AGBL4, PSMD3, ASPHD1, WNT7A, TBC1D2B, KNDC1, PDE9A, ARHGAP19, IL6R, AKR1C2, IGF1R, RPL7L1, YY1AP1, DPYSL4, TADA3, NAP1L4, DIAPH1, KCTD11, PICK1, POR, AP4B1, FUT6, ANKEF1, NTHL1, MMP14, FBXO38, GOT1, VHL, ODF2, TEAD1, UMPS, AK2, MCM7, CHTF8, PCDHGA11, STOM, ABLIM1, ABL2, RAB11FIP4, RGP1, ZBTB48, SIRT3, DUSP22, GTF2H3, GJD4, PAX2, RELB, ANAPC2, TUSC2, ZNF718, NUDT3, EPHB4, ARHGEF12, RAB27A, MRPL28, SESN2, POFUT1, EXOSC4, ZBED1, HHIPL1, PFDN1, CXorf38, ECHDC2, CLPB, UROS, NBPF14, CBLC, CEP164, SMARCB1, USP40, VPS26B, DEDD, UBA1, IFNAR2, CRABP2, PPP6R1, GSN, PIP5K1A, CST4, GOLGA2, MSX1, MAU2, ZDHHC13, VPS16, SAMD8, INO80B, PCSK4, PALM2AKAP2, PRKACA, KLC1, SHISA4, TCP11L2, ITGB5, KCNH6, ZNF284, ADAMTS1, RNASE8, LRIT1, GRM1, GNG13, PPM1G, ACOT12, FOXC2, MTX1, DPH7, RAPGEFL1, NUBP2, ZFP36L1, USF1, STX6, LATS2, ZPR1, ARF5, PCNX2, KMT2A, TPM2, ATG9A, THRAP3, SLC35E1, ULBP3, GPX6, NAT10, WSB1, SON, PSEN1, ICMT, DPEP1, SHD, DYSF, CD151, G6PD, EHBP1L1, EYA4, AVIL, PPP2R5D, CRB2, GPR50, EEF2, NNAT, CLCF1, OTOF, SRA1, SSH1, DDX6, ARFRP1, SLC25A11, ARAF, ITM2C, HAPLN2, FYN, BPIFB6, M6PR, NECTIN1, TFAP2A, EFS, CDK20, GRINA, PDAP1, ALDH4A1, SUN1, SLC38A5, NFIC, PABPC4, CMTM7, SHB, IGF2BP2, TMPRSS6, XRCC6, HSPG2, DCAF6, SMG1, PEX16, AP2B1, PXMP4, SIVA1, TBKBP1, NUMB, GCDH, PXDN, PARP6, AKAP13, FLNB, VPS26C, RAB5C, ZCCHC8, ERC1, BOK, SDCBP2, GNB5, PPM1A, GTF3C5, CDIPT, TRIM43, ATP8B1, MYO1C, PRICKLE3, CSNK2A2, BICD2, RBM10, PCDHGA7, SLC7A8, FKRP, ANKS3, TIRAP, STXBP2, CLDN5, RNF167, CD300A, CD44, H1-2, PIP4K2B, FHAD1, PLEKHB2, LSM14B, ENTPD6, PWP2, XKR8, CHAD, SUPT6H, MBOAT2, ZNF410, VPS53, DYRK2, KCNIP3, STRN4, TCIRG1, RPL29, SMPD4, DPP7, GTF2I, ATRN, GSTA4, SPAG8, ZMAT5, NELFE, RPL8, PLXNB1, DTNB, CLN8, SLC29A4, MOB3C, FXR2, SLC6A11, KRTAP10-7, CDC25A, ANGPTL4, SREBF1, IDH2, RPN1, KIF26B, FLOT2, AJUBA, SIRT6, DHDDS, MAP1LC3A, SCRN1, FADS1, PNCK, METTL17, CHD3, NBPF12, USP4, DNAAF5, SH3TC2, TGM1, PGGT1B, CELF4, DNAI1, IL3RA, RPLP0, API5, RAB11FIP3, SDHA, BCAM, MED25, GLYR1, ANKRD24, PLEKHG3, TNPO1, HMGA1, GMIP, PYGM, ANKHD1, NDUFS1, ALDH3A2, HNRNPU, TMEM62, H2BW1, FAHD2A, MTHFD1, PAQR5, CTTN, KCNK15, NBPF4, SGTA, CPNE1, CCL3L1, DGAT1, ERMP1, SCAND1, RHOD, CDHR1, PROCR, MAPK1, OGFR, PTPN18, PSMA6, ITSN1, KDM2A, RPL18A, HSPA9, CMTM4, EXOC7, TWF2, DLG4, SCARB1, MYOM1, ADCY6, ARAP1, JOSD2, TSR2, SLC16A3, CAMK1D, FDPS, YIPF5, COL16A1, ASL, TBX3, FASTKD4, LHX3, PLD2, SUMF2, PDCD11, LIMK2, MEPCE, TMED3, DLGAP4, GJC1, GALNT10, SHC1, EGLN2, SKI, SLC39A4, RIPK1, HDGF, FGFR2, NFASC, PTPRF, DNAJB1, HAND1, PARP3, BAK1, NBPF20, SIT1, HSD11B1, DHX9, ANXA11, NUP155, LYNX1, NUDT22, HTRA1, DNASE2, PMVK, PPP2R5E, RAB43, SAFB, TSPAN9, DPP9, ATXN7L2, PFKP, PHLDB1, FRRS1, MCC, DGCR2, INHBA, VAC14, RECQL4, PER1, RER1, SLC25A19, HS1BP3, TOP3A, INTS3, CD82, FIS1, NME1, TAF6, NKX6-2, SIGLEC5, CLN6, TMED8, TRAF4, TECR, CDCP1, ARPC1B, BSG, ZNF699, P2RX4, RRM2, PGAM2, LCMT1, OGA, WARS1, TOM1L2, FEZ1, C1S, NOS1, MICALL1, PTCD2, DMAP1, AHNAK, ACAD10, SSNA1, GAS2L1, LLGL1, ISOC2, CKAP5, AKR1B1, PTPDC1, PAQR7, TAF5L, EPB41L1, HGS, PRRC2C, PRKAR1A, RASSF7, HACL1, COQ6, KDM4A, SEC16A, SLC6A18, SLC50A1, RTN4R, FRMD8, PCYT1A, LIMD1, HES4, UBE2L6, PPP2R5B, TRAFD1, PAFAH1B1, RAB4B, AMPD3, CBFA2T3, EIF4E3, CRB3, CD109, GAS6, CD40, MGAT4B, DNM1, ZNF564, SERPINE1, LDAF1, CEND1, SCGB3A1, ARRDC1, JUP, GOLIM4, PNKD, LTBP3, CCDC86, TCTA, HES3, PMM1, CSNK1G2, MYH7B, GNPTG, DNAJB2, MAPK14, FCN3, SERGEF, ZNF460, CCDC80, HMGCS1, AKAP1, SBF1, ANKRD11, CD2BP2, RNASEH2C, FOXO4, PLXNB2, TMEM102, STK16, MRPL20, NLN, NDOR1, TM7SF3, PLCB2, KCNIP2, RBM23, MRPS27, TGFBR1, BFAR, COPG1, YLPM1, CDK16, ACAA2, UHMK1, ERLIN2, LTBP1, EARS2, PPP1R27, SPECC1, GET3, MRPL12, SLC6A2, RAP1GDS1, CNGA4, PTOV1, NCDN, GIPC1, POLH, SLC35B2, B4GALT1, PVR, TPD52L2, SAFB2, PLEKHA1, CIAO1, IMPDH2, ACY1, STX1A, ENO1, HSD11B1L, CYP2D6, HSPB1, UBE2M, INCENP, NABP2, SLC37A2, GALE, KIF1C, B4GALT7, ZNFX1, NFATC1, TOR1AIP2, TNNI2, SH3PXD2A, SPTBN1, ATP5F1D, PAFAH2, AGO3, CTRC, ANAPC1, OR2T33, RRAS, LRPAP1, FKBP9, MARK2, C1QL1, ZFP30, FKBP10, PPT2, HPS4, DVL2, LPCAT4, CYP2A7, CYB5D2, HDAC11, ADAM8, DLK2, KLF13, TLR9, BTBD2, MRPS18A, ACAT2, PPIB, TPRG1L, CLTCL1, EVPL, CRK, ALDH16A1, TBC1D25, ZKSCAN8, ETV5, SARDH, TRPM4, ABCA7, SNX33, CLK3, TNFSF12, COMMD7, RHOT2, LRP8, MIF4GD, HEG1, B4GALT3, MICALL2, CS, PIMREG, RETSAT, PEF1, PRKAR2A, GMFG, RNF39, BCKDK, CTSL, MAP1B, MRPS18B, SMS, MXRA7, NAV1, NAGK, TNFSF11, TBL3, MUC1, DCUN1D3, ARL6IP4, PEX11A, ALOX5AP, TXNDC11, GLTP, PYM1, DOCK5, TMEM98, UROD, PRMT1, ZC3H11B, APBB2, ELAC2, MYH9, BAP1, DNAJC4, DDX41, AP1S1, SEC14L2, EEF2K, GSS, SRF, GAMT, NFKB2, CCDC136, SOX15, ADAM15, DDX19B, THADA, NUDT15, NT5C2, CNN2, EIPR1, CAVIN3, RNF152, CDK18, PRKCSH, KPNA6, SMARCD1, IFNL2, HEMK2, GPR176, SNX17, SIRPA, ZKSCAN1, SOX9, TRIP10, SACK1B, TRIB3, TBX1, PPP2R2D, NMRK2, CLTA, UPP1, EFTUD2, FIBCD1, VGLL4, APC2, RPL3L, CSRP1, PTPN14, GUK1, FOXA2, SDF4, EYA3, LETM1, CCM2, GSTT4, RAB11B, NFYA, RCOR1, FOXH1, GPR150, CAPN11, BCL2L1, NOP56, ACTN4, SH2D3A, SNX22, HELT, MT1X, TPSB2, KLHL5, SRM, NDUFS3, BOLL, CEACAM20, KRTAP6-3, CHD2, BBC3, TRARG1, COLGALT1, PHACTR3, CA2, B4GALT2, CALU, GTF2IRD1, GYG1, VLDLR, CD99L2, MTA1, SMC1A, IL17RE, NLE1, WNT9A, MMP9, CD37, ESYT2, TOMM22, NAAA, INSC, GGN, ROGDI, MAP4K4, ELAVL1, KIF13B, ARHGEF1, RFFL, PRPSAP2, ACHE, GNAI2, SIPA1L1, FKBP2, TMEM120A, NBPF10, CIB3, HMGB3, POLM, ACOX1, SH2D4A, HOXB6, TOB2, CABP1, IL17RC, MLX, MLF2, RNF4, MIB1, DIP2A, NR4A3, CRTC1, TPO, FKBP8, LRP12, EIF5, RBPJ, SRCIN1, RBFOX2, MXRA8, RAE1, FKBP1A, UBALD1, NSD3, IL12RB1, DMRTA2, OPTN, SLAMF1, DAPK3, CDKN1C, DNAJC3, PHACTR2, ATP2B4, SNRPA, DIABLO, ZBTB7C, NXNL1, ALKBH1, PTPRS, EYA2, ABHD11, RHOC, EEFSEC, OAZ1, SLC8A1, CLDN4, IRF2BP1, GABARAP, S1PR5, ADPRS, OSMR, TRPV4, MAP3K9, MLST8, NKX2-3, RNASET2, STARD5, SCN1B, MVD, TNFRSF25, ARHGDIA, ZDHHC12, ARHGAP27, GABRD, ZFYVE19, PLXNA3, ERCC1, ANTXRL, KCNJ4, EPHX1, LMNA, EIF2S1, PKM, GNE, ANKK1, CHMP1A, NUP50, E4F1, MYH6, NOS2, MARCKS, TTLL12, RIC8B, COMMD9, DOHH, MDM2, ZFPL1, MFAP2, TNFAIP1, DDB2, TBC1D1, MAPKBP1, TLX1, SYNPO, ANXA5, BTBD9, TAL2, VPS36, NOMO2, ADM, RAD51D, DKK3, CCHCR1, ATG4D, TMX2, SLC19A1, AMOTL1, DNMT3A, ABAT, CHMP7, ERAL1, SEC31A, APH1A, ZC3H18, KRTAP2-3, SETD7, IKBKG, DSG2, SETD3, KCNH2, PITPNA, ATF5, MEIS3, TESPA1, ATP6V0D1, GPR161, HAO1, AMHR2, FANCA, ATP11A, CLDND2, ITGA2, CSTF2, GRK2, LARP4B, RAB3D, TNRC6B, MST1R, MRPL23, ADAMTS13, EIF2B1, BBS4, PPP2R1B, HIRIP3, PPP1R10, PUF60, CDC34, MYO10, COL4A2, OR1J4, TIPRL, BIN3, BMP1, NT5DC3, RASAL2, TOR3A, GATAD2A, PRPF8, GRIP1, ZFYVE1, RGS12, PLD3, POLR2A, OTUD7B, AFF4, VANGL1, RPS6KA4, CCND1, SPATC1, WBP2, G6PC3, NEUROG3, SIRPG, AIFM2, CHEK1, CSNK1E, GTF2H4, PACSIN3, SECISBP2, IQCB1, PPM1F, PHC2, ARHGAP35, HAGH, PRRC2A, CDC42EP2, SPHK1, VEGFA, TBCB, CDC42EP5, APAF1, TOR1B, SNURF, PAF1, UBE3A, SNRNP70, SIGMAR1, CAV3, ACTG1, ACTG2, ITFG2, ZDHHC24, EML3, PSENEN, EIF5A, DHX32, LRRFIP1, GNL1, ECE1, NRG1, GFUS, AURKAIP1, DTX2, NAALADL1, COX6A2, SLFN5, LDB3, ZNF337, WASF2, WDR25, NBPF3, AP2S1, POU2F2, DBN1, KAT5, PLCG1, SLC7A5, FYRD1, LMAN1, CSNK1G1, UBFD1, RPL13, SLC25A20, SPATA20, SGSM1, PHLDB3, ARL8A, SPTAN1, SELENON, SLC1A5, SERF2, GRB7, TM2D3, PACSIN2, CTNNBL1, CDC42BPB, DOLPP1, LSR, FBXO41, THRA, ZC3HAV1, AKAP10, MICAL1, PCDHGA12, CLPP, MTHFS, GOPC, GOSR2, UCK1, ST3GAL4, BTRC, JPH2, ESS2, MAD2L2, CLINT1, CALR, POLA1, HMGCL, ATN1, PTPN9, TAC4, ATP9B, GLT8D1, RNASE2, STX5, BCAP31, CDKN2D, POLR2E, ZCCHC17, GNB2, DDX31, ERP29, ARHGAP4, DNASE1, CA11, DNAJB12, PEBP1, ZAP70, EHD2, INTS1, KEAP1, TNFRSF12A, TJP2, BTNL9, OR2A4, TMEM11, GPX2, ALYREF, SLC39A7, PIGO, PI4KB, KMT2C, MGAT5, REXO1, SPAG9, MTMR3, TMEM45B, IQSEC2, DTYMK, STK25, SPIDR, RFC2, LRP1, NDUFB7, MARF1, RRBP1, USP27X, COLQ, ZDHHC16, ARMCX5, UTS2R, IRF3, ARFIP2, CSNK1D, NADSYN1, CIAO3, VIRMA, NSUN7, TP73, KIRREL2, KLF6, HNRNPAB, SH3GLB2, ELF3, CHFR, SH3TC1, PTPRCAP, PLXNA2, DVL1, TGFB1, MPRIP, OR4X2, CAMK2G, VAT1, MRRF, EIF3B, MED16, TWNK, TRIM5, PHB1, FADS3, CAMSAP3, SLC22A8, DALRD3, CNPY3, MFSD2A, GAS7, ATP13A2, GANAB, FCRL2, JDP2, FFAR3, ASCC2, MRPS5, NARF, NT5C3B, ORAI2, FNDC4, TUFM, NDUFS2, RSU1, WIPI2, RPL18, WDR24, NME6, CTNND1, MAPK13, PRSS2, ZYX, G3BP1, SKP2, MED26, BCS1L, PGM5, EIF6, HDAC3, PIP5KL1, CERS2, MAPKAPK2, MAFA, CCDC24, ACAA1, SLC37A3, DNAJA2, SLMAP, GAK, ABHD2, CCNL1, BCL7C, STON2, NRAS, RHPN1, EIF3D, CSF3R, DAG1, CMIP, CHMP2A, P4HA1, ADORA2A, RALGPS2, SCAMP2, CCR7, ILK, IDH3G, PTDSS2, SYNGR2, CRAT, MTF1, CPAMD8, NUTF2, DPY19L1, BHLHE40, PEX10, ARHGAP1, FBLN1, CERCAM, EZR, UQCRFS1, NDST1, PRDM2, CALHM3, PKP3, GNAL, EML2, INTS11, FOXK1, GM2A, PRDM11, ARNT, UBE2V1, GPR156, ACACA, ACVR2B, TRIO, RBM5, MLEC, SPTLC2, LIM2, DCLRE1C, PIGU, ITPKC, CPNE2, C1QL4, MRS2, TAB3, RGS3, CITED4, OR51B4, DDX49, MON1A, ADD1, SLC35G1, PRMT2, CUX1, FRAS1, AP4E1, ATF6, NLRX1, WRNIP1, DUS3L, TNFSF14, CCAR2, MPG, TPM4, PDLIM5, WDR13, ZNF385A, ATOSB, OR8B8, ZNF384, PDIA5, ENTR1, ELMO3, AKT2, PLK3, MCOLN1, HOXB3, BCL2L13, GPX5, BCAR1, MAP4, HMOX2, CTSD, MED24, PDE7A, MAP7D1, PRPF3, DDX23, EIF3I, ENG, PDE6B, APOBEC3C, UBE2L3, SMARCD2, SNRNP200, NRF1, BCR, CYGB, HACL2, STAT3, DHX38, KLF3, PLEKHA2, KLHL11, APOL1, ADCY4, EIF4A1, FDX1, CHRNB2, GPR55, PPP6R2, AGPAT2, TACC1, LRRC38, SLC26A8, CARD11, ETS1, RPL10L, FBXO11, FARSB, ACTB, PNPLA6, SFT2D2, GPX1, LAMA3, MALL, FAH, CBL, EPS8L1, CORO6, POLDIP3, PKP1, PAK2, TRIM25, TRIM21, DHPS, MYL2, RCC1L, NTN1, XAB2, ARHGAP10, ZNF511, DDX50, TNFRSF4, UBE4B, HAX1, SLC2A8, CYP4A11, CUL7, PRDX5, MDFIC, AGTRAP, EIF2AK3, RAB11FIP1, ACOT7, NEFM, MICOS13, KLK8, ZNF710, KDSR, MVP, VPS25, RBFOX1, CAPG, PTPA, PSMD4, CES2, SWAP70, EI24, TMEM144, RLIM, ELP2, NUDT8, OR5AU1, RNF151, MYO1E, ABCF1, STX4, GPD2, SPDEF, NBEAL2, PGAM1, BAG6, TST, IL23A, ALDOA, LTBP4, SLC8B1, WHR1, TPSAB1, UBE2H, STARD3, SLC6A13, SF1, PRF1, SPINT1, SRCAP, SUFU, FTSJ1, MAN1B1, COPZ2, ENC1, TNFSF13, AKT1, ARHGAP17, EGFR, RCC1, WWC1, CHRND, BANF1, ZNF142, AHCY, RBM3, TRAP1, DGKA, WDR82, DNAJC11, MCM6, TARS2, BAD, AVP, HNF1A, PRLHR, USP54, PPFIBP1, EDEM2, HSP90AB1, GRM2, PRPF40B, DGKD, BLTP2, EPB41L4A, DAB2IP, DCAF7, YIPF2, ZNF417, LOXL4, ADNP, PLXNB3, SCPEP1, DPM2, FAM91A1, RACGAP1, PHKG2, PKIG, UBXN6, OSBP, PEPD, SEMA3F, MLXIP, CDC37, TRIOBP, DPAGT1, LSM11, LDB1, KIF13A, NAB2, LY6G6D, CYTH2, DPEP2, OR4E2, TXNRD2, FEM1A, SOX6, FOSL2, ZMYND8, GBA1, WNK1, GDI1, GAREM1, NPY1R, DGKZ, CYB5R3, GNAQ, FASN, ARL10, ACO2, IPO9, ITGA7, DLG3, KRT18, ZNF532, TNIP1, PARN, MECOM, TMC6, IDS, PPIE, PYGB, ANPEP, SACK1A, CLN3, CAMSAP1, SLC41A3, EPN2, BAX, HSPBP1, ABL1, STX10, KLC2, RTEL1, DHRS1, ZDHHC5, WWP2, RRAGB, STARD10, PMM2, TGFBI, UROC1, PSMC4, ANO1, NCOA4, ZMAT3, PSMD8, SORBS3, SLC35D2, PPP4R3B, CREB3, AMDHD2, MED13L, MDH2, DBNDD2, WNK2, TRERF1, LGALS3BP, INTS9, ENOX2, S100A7, HDAC7, TRMU, PDCL3, ERN1, CLTB, MAPK8, ILF3, METTL3, SLC3A2, TNC, LPAR2, MIEF1, RNF135, RNF126, ITGA3, GON4L, DUSP7, SLC33A2, RAD23A, TMED1, COPE, TMEM44, GABRE, EPS8L2, SPATS2, SPTBN4, MAGEB4, HACD3, PLCB3, LUZP1, KDELR1, MAPK9, ANTXR2, ARSA, STRADA, COQ8B, AGRN, NABP1, CCNG2, NXPE3, MAPK10, CACNA1C, MED8, RAB1B, EIF4H, KCNN4, ATE1, RAPGEF3, BAIAP2, HSD17B14, FAF1, CAST, APP, CD276, LTC4S, PGLS, ARID1B, CACNA1A, BRMS1, SF3B4, MCM4, GCNT2, FAM78A, ZNF18, POLR3A, GTF2IRD2, MEGF8, RLN3, TBC1D10B, AP3D1, LDHC, ATF4, SLC6A15, MEX3D, NOTCH3, AP2A1, HPS5, ETV3, GDNF, CDKN1A, TMTC2, DPP3, IGSF11, TRAPPC5, KRT6C, MINK1, EPHB6, CBX5, XRCC1, XPNPEP1, ZFP64, FOSL1, MEAK7, ABCB9, GPR108, MAGED2, GGCX, SAE1, TAF13, MAOB, MZF1, UQCRC2, EIF4G1, ASF1B, INPP4A, AFG3L2, PHF8, TLN1, TMEM54, U2AF2, PAPSS2, MDFI, EIF2B4, DYRK1A, ATP6V0A1, EMP3, THBS3, SLC44A2, BLCAP, SNX19, FBXO44, UBE2I, KCTD15, DRG2, MOSPD3, TNFRSF10A, KIAA0753, PPARD, HK2, NCR3LG1, TIMM10B, NRBP1, CPSF2, LRRK1, ACSS2, TTC22, ACTR2, CALML3, KIFC3, EMD, NUDC, MBD1, ZNF445, BCAT2, JMJD6, KRT3, B3GAT3, TAGLN2, RBP4, KRTAP10-9, NFYC, ACTA1, DUSP10, NR5A1, NPFFR1, BRF1, LAMP1, ATF7, EIF3L, P4HA2, ZBTB7A, PHF5A, GPR107, TRMT2A, ZDHHC14, BCL7B, FBXW5, CECR2, PLEC, ATG4A, ATM, BRSK2, SYK, ASIC2, ST6GALNAC2, PSMC5, FUS, CORO1A, ATL2, ST14, REEP3, PATJ, F2RL1, CDK4, SREBF2, NF2, LY6E, CCDC183, BMP2, ZDHHC7, COMMD5, AMFR, EPHB2, KAT6B, TSC22D1, E2F4, OGDH, SYT9, SNRPB, SSH3, PLPP2, MXD1, THAP8, GDF11, MOV10, LRFN3, SLC75A1, KIRREL1, FUZ, TUBA1A, CFTR, LZTS1, ETS2, CLSTN1, TRABD, MTCH1, OSBPL6, AKR7A2, UBR1, STUB1, PPP4R1, P4HTM, RALY, AQP12A, ID1, DNAJC5, PRDX2, EIF2AK4, TAOK2, SYN1, SPATA19, PLEKHN1, RCAN3, KLHL18, CELF1, UBXN7, DICER1, PRCC, SRGAP1, PSMD13, TNFRSF6B, B3GNT4, RIOK3, AKR1C1, GH1, CCS, DNM2, AP1S3, GPR174, GRIA1, MAFF, TBC1D17, APEH, GRB2, MAPK8IP2, ZNF207, GSTZ1, IL17D, GPR153, VPS11, CENPT, PTH1R, ALKBH5, IFT140, MACROH2A2, CENPV, TK1, SLC22A12, TUBGCP2, SYTL1, GLUD2, CYP20A1, NPBWR1, UTF1, ATXN7L1, FPGS, SLC45A2, HSPD1, TP53I3, ATP13A1, WDR73, HFE, GADD45G, MDM4, CLIC1, PIK3R1, VWA5A, YIPF3, LPGAT1, IP6K1, PABPN1, RHOBTB2, BLOC1S3, FBXW7, NFS1, PEX26, GUCA1A, GOLGA3, TSPO, AKT3, MRTFA, RBMS2, CPQ, ZBTB45, DSG3, AKAP12, RFX4, RNF19B, PPP2R2A, PPP1CA, RREB1, NRSN2, TPM1, CORO2A, SDK2, LST1, PRSS8, SLC25A1, INPPL1, ADM2, DGUOK, GANC, SHMT1, GTF3C1, CXXC1, KITLG, BRD4, ANKRD28, KCNK12, RANGAP1, KRT23, CDC20, MAPK12, TRADD, COL12A1, LSG1, TXNDC5, AGAP3, MICU1, ADRA1B, UNC45A, THSD1, TIMM22, SHOX2, PNPLA5, NUDT16, PRMT5, ABCC1, GDI2, RBM6, NOSIP, AKT1S1, LGMN, CNOT9, NCOA6, NT5DC2, SEC61A1, ZNF483, OR7D4, ADCYAP1R1, DUSP4, RAMP2, SLC12A4, HOMER3, RBM4B, MON1B, HSF1, STIP1, MCL1, GRIK4, RXRA, ENTPD3, HNRNPCL1, MTRF1, NLRP2, MPDU1, GAPDH, HM13, ECM1, TWIST1, PRAF2, JUN, HSPA4, HCN2, PTPN23, NPAS2, OSGIN1, TRIM29, SMARCC2, TFR2, FHOD3, TIMM44, SLCO3A1, TMED9, ASB7, SERINC2, APLP2, RUNX2, CLIP2, NRP2, EFNA4, SNX12, SERINC5, STMN1, ACAD11, RAB27B, SLC6A8, GNG5, AP1G1, UBTD1, PRSS36, JAG2, AARSD1, CCL4, RCN3, ELAVL3, LMAN2L, BORCS5, SCAMP5, PDLIM7, SELENOW, ACTA2, HTR7, CERS5, RTKN, SENP5, ATG16L1, GLB1, AAK1, CASP6, PBX2, RAC3, OR51M1, ALDH1L1, TSC22D4, IL4I1, USP24, TEAD4, CDH24, GNPDA1, SIGLEC1, KREMEN2, LCE1A, FBLIM1, EWSR1, LNPK, SLCO2A1, PPP3R1, PI4KA, EEF1D, FECH, KIAA1191, GLS2, MFGE8, SIRT2, MBTPS1, B3GNT3, ATXN7L3, PPP1R7, MOB1A, TMEM160, YIF1B, MRPS2, PIK3R2, WWTR1, MAP2K2, PHLDA3, RBM4, MICB, VAV2, NR1H3, GRHL3, TRIP6, STAT6, MBP, RNF25, ZFYVE9, ADGRF4, PMS2, NOCT, JAK1, SUCLG1, NF1, VAMP3, VANGL2, TSPAN17, PPP4C, CARD10, IRX2, GOT2, PTK6, AUP1, DDR1, CATSPER3, XRCC2, CORO1B, SPG7, ELOVL1, CLCN5, ACTL6B, SLC9A7, ALS2CL, AP1M2, VAPB, PSTPIP2, BRI3BP, DES, EDARADD, GFER, USP39, NLGN4X, LARGE2, ABI2, DCP1B, CLIC3, PPRC1, HDAC10, AVPI1, VAMP5, CDC14B, RNF130, AIP, VPS37B, SMTN, SPN
